Paper: PMC10228035
Gene lists read by software from the paper's tables and supplementary files (Rummagene). Names were converted to human gene symbols, whatever the organism studied; row order is not kept.

Column: 13072_2023_495_MOESM3_ESM.xlsx-caput_old-_young-Feature
Caption: Sperm showed a modest variation in CpG methylation between young and old bulls, with **3**  Additional file 3. Differentially methylated regions identified for the comparison between young and old bulls
Genes (154): ABCA13, ABCC1, ABLIM1, ACO2, ACSF2, ADAMTS12, ADAMTSL1, AHRR, ALDH3A1, ANK1, ANKRD11, APBB2, APCDD1, ARHGAP24, ARHGEF3, AUTS2, BBOX1, BEGAIN, BRINP1, CACNA1E, CASZ1, CCDC77, CCDC92, CCNY, CDC14A, CDCA4, CDK14, CELSR1, CGN, CHD7, CMTM8, CREB3L2, CSMD2, CSNK1G1, CTDSPL, CTNND2, DENND1B, DENND3, DNMT3A, DOK6, DUSP15, EBF3, EFNB2, ENOX1, EPHB2, EYA2, FAM117A, FAM174B, FAM53B, FAT3, FBXO42, FOXA2, FRMD6, GAB2, GALNT10, GPAM, GPM6A, GPR45, GRIA4, HDAC4, HOMER2, IAH1, JARID2, KCNMA1, KIAA1671, KIF13A, KLHL5, LAMB1, LAMC2, LINGO2, LRCH1, LRP1, LRRTM4, LY86, MACROD2, MAML2, MBOAT1, MC4R, MCTP2, MTMR14, MVB12B, MYO10, MYO16, MYO18B, NAALADL2, NALF1, NCOR2, NELL2, NETO1, NFATC2, NFIX, NQO2, NUP93, OR4C46, OTUD7A, PAPSS2, PCDH12, PDE4B, PERP, PEX1, PLCL2, PLPPR3, PPFIA1, PPFIA2, PPP1R12B, PRDM16, PRKAR1B, PRKN, PRSS33, PRUNE2, PSD3, PTPRG, RAB7A, RAD51B, RASAL2, RASGRF1, RGS6, RPS20, SAXO1, SCD5, SEC24D, SEMA3C, SGCD, SIAE, SIRPB1, SKOR2, SLC25A38, SLC41A1, SMAD7, SMAP1, SPG11, STAU2, STK32B, SV2B, TCF4, TEAD1, THADA, THRB, TM2D3, TMEM163, TNRC18, TRIM2, TSHZ2, TUBGCP4, UBR4, UTP11, VPS13B, XPO4, XRCC4, ZBTB16, ZBTB7C, ZMYND8, ZNF385D, ZNF613

Column: 13072_2023_495_MOESM3_ESM.xlsx-corpus_old-young-Feature
Genes (241): ABCA13, ACSL1, ADAMTS8, ADCY2, ADGRB3, ADK, AFAP1, AGBL1, AGPAT5, ALG11, ANK1, ANO5, AP2B1, APCDD1, ARFGEF3, ARHGAP21, ARHGAP24, ARHGAP25, ARHGEF11, ARHGEF26, ARHGEF7, ARID1B, ASIC2, ASNS, ASTN1, ATP11A, BARX2, BCL6B, BDNF, BMP5, BRF1, C1QL4, CADPS, CAMSAP1, CARHSP1, CCBE1, CD226, CDH2, CELSR1, CFAP299, CHKA, CHST15, CLCC1, CMTM7, CNTN5, CNTNAP2, CNTNAP5, COL14A1, COL17A1, COL25A1, CSGALNACT1, CSMD1, CTNND1, CTNND2, CYSTM1, DAB1, DDX42, DENND1B, DGKB, DHX9, DISP1, DLG5, DNAH9, DNAJB6, DNMT3A, DOK6, DPP10, DPP6, DRC11, DSCAM, DSP, DYNC2I1, EDNRB, EFL1, ENOX1, EPHA3, ESRRG, ETV6, EVA1C, EZR, FAM135B, FAM149A, FAM193A, FAM53B, FAT3, FBXO42, FHIT, FLRT2, FOXF2, FOXN3, FSHR, GABRG1, GALNTL6, GGTA1, GLI3, GLRA3, GOT1L1, GPC5, GRIK2, GRIN2B, HACL1, HAPLN1, HCK, HS3ST4, HTR7, HTRA1, IFI44, IGLL1, IKZF1, IL20RA, IQGAP2, IQUB, KCNC2, KCNH8, KCNK1, KCNMB2, KCNT2, KDM5A, KHDRBS3, KIAA1217, KLHDC7A, KLHL1, LIX1, LMTK2, LRRC4C, LRRC74A, LRRC75A, LRRTM4, LTBP4, MARVELD3, MAX, MC4R, MLIP, MRO, MT1E, MTR, MUSK, MYO16, MYO18B, MYO5B, NALF1, NBEA, NDUFS2, NECAP2, NEK11, NELL1, NEURL1, NFE2L2, NKAIN3, NLGN1, NLGN4X, NOX4, NPAS3, NRXN1, NTF3, NTM, NTRK3, NXPH1, OPCML, P4HA3, PCDH15, PCSK5, PDE11A, PDE5A, PEBP4, PFKFB3, PLCL2, PNLIPRP2, PPP1R12B, PPP2R5C, PRDM1, PRMT8, PSD3, PTPN3, PTPRC, PTPRR, QSOX2, RAB36, RAB7A, RAPGEF2, RASSF5, RBFOX1, RBFOX3, RERE, RFTN1, RIMS2, RIMS3, RNFT2, RPRML, RSPH3, RSU1, SCG5, SERPINE2, SFMBT2, SH2D3C, SH3RF1, SH3YL1, SHROOM3, SLC25A38, SLC29A3, SLC30A3, SLC41A1, SLCO5A1, SLIT2, SORCS2, SOX13, SPAG16, SPATS2, SV2C, SYNE2, SYNJ2, SYT1, TBCEL, TBL1XR1, TESC, TET3, TFAP2B, THRB, THSD7B, TJP3, TMEM132B, TMEM132D, TPRG1, TRMT1, TRPV4, TTC29, TTC39C, TTC6, TTN, UBE2E2, UBR4, WDR59, YAP1, ZBED3, ZBED4, ZFPM2, ZMYND8, ZNF521, ZNF532, ZNF581, ZNF804B

Column: 13072_2023_495_MOESM3_ESM.xlsx-cauda_old_young-Feature
Genes (5): CABIN1, GLOD4, MRTFB, SNX8, TBCD

Column: 13072_2023_495_MOESM6_ESM.docx-0-GENE
Caption: Additional file 6. List of primers used for Bisulfite Sanger Sequencing validation
Genes (7): GPALPP1, PBRM1, PDE11A, RHBDL2, RNASEH1, SOX30, TAMM41
